Paper: PMC5436079
Gene lists read by software from the paper's tables and supplementary files (Rummagene). Names were converted to human gene symbols, whatever the organism studied; row order is not kept.

Column: bcj201736a.nxml--Gene
Caption: summarized into 7 functional groups with DNA copy number alterations in Figure 2 and **Table 2**  Representative mutated genesASXL1AKT1TET2TET3RUNX1PRDM9COL7A1CSMD2
Genes (8): TET3 AKT1 TET2 COL7A1 ASXL1 RUNX1 PRDM9 CSMD2

Column: bcj201736x1.docx-0-Annotated_Gene
Caption: Click here for additional data file
Genes (182): AEN DLK1 SLC15A1 FHOD3 MYH6 OR51A7 PPP1R15A PHLDB2 PLCD1 CSMD2 ENPEP TPPP ABCA13 OR5B12 HERPUD1 MB21D2 DNAH9 LMX1A CACNA1E TGFBR3 TG TEAD3 PRCC CCKBR BAG5 MRPL43 IL17RD MAP1S OR5AU1 DYSF STXBP5L MMP11 SFPQ DOCK4 CLSTN2 SPEF2 PKP4 ACOX3 NPNT PEAK1 ABCC9 ARHGEF33 ODF1 TSSK2 MAN2A2 TBX15 PGK1 COL7A1 DDX27 TLE1 HTRA1 ESRP1 SRCAP TTN H4C5 KDM1A RIC3 BSCL2 ASXL1 HSPB8 ASB18 PRDM9 GRIN2A DTNA UCHL5 SERPINB13 TOP2B TIPARP THOC1 PCDHA10 KCTD13 KIAA1755 SHANK3 NGF ASCC3 PCSK9 R3HDM2 DEPDC5 PTCHD3 PCLO TPGS2 FBXW4 TMC3 EDC4 NR3C1 TET3 R3HDM1 FAM120A EML3 DHX32 ORC3 VWCE LAX1 WNK2 LTBP1 SYPL2 MUC12 BBS9 RPH3A EHD1 GNPDA2 TDRD6 SLC12A4 FGF2 CSPG4 SLK FAT3 CENPF TTC39A PLXNA4 BSN EVI2A DSG4 KBTBD8 EXTL2 DLK2 DNAH3 PLEKHG3 POM121L2 HM13 MYO1B HECTD4 CPB2 THSD4 GOLGA4 HPR EEF1AKMT1 NHSL3 RUNX1 APOL1 RAPGEF1 KCNU1 ACTL6A MUC2 CLDND2 MAPKBP1 KICS2 OR1N2 BCAN LRRC56 MDN1 OR5AP2 CACNA1B CENPC PCDH11Y COLGALT1 FUCA2 OOEP HEY2 LRRTM4 DOCK6 EIF4G1 MYH1 IQUB OTOF FAM47A CASR CENPE ADGRV1 LRRIQ1 SIPA1L1 WDR62 C1orf94 ACAD11 DGKG COL4A3 CD27 OR8K1 AKT1 RRM1 ZNF546 NDUFA13 HHIPL2 LHFPL3 TNS2 C6orf132 PISD GRK2 TET2 TTC23L MSH6 ELOVL2
